Source: Rummagene, which extracts columns of genes from supplementary tables. Genes are given as human symbols even where the study used another organism, and not in the table's order.

Genes (31): ROS1 IMPDH2 SYK MMP3 PDE2A PIK3CB CSNK2A1 SMG1 PDE5A CDK8 PRKCD MDM2 CXCR2 NTRK1 VAV1 PIK3CA P2RX3 ADAM17 MMP1 CSF1R CCNC IRAK4 JAK3 PRKCG LRRK2 F10 PDE10A ABL1 CRHR1 PRKCA MMP9
Column: ijms-24-08150.nxml--Common_Name
Caption: The list of the top 50 predicted molecular targets is presented in Appendix B (**Table A2**)  The top 50 predicted molecular targets of vismione E based on SwissTargetPredictionIMPDH2MMP1ADAM17CCNC CDK8CDK8PIK3CAROS1CXCR2SYKLRRK2CCNB3 CDK1 CCNB1 CCNB2FKBP1A MTORPDE5AMMP9IRAK4CRHR1MMP3F10FNTA FNTBPDE2AP2RX3CSF1RJAK3PRKCGPRKCDPRKCACCND1 CDK4CCNE2 CDK2 CCNE1CSNK2A1CDK2 CCNA1 CCNA2PIK3CBNTRK1MDM2SMG1ABL1VAV1PDE10A

Paper: PMC10179051
